Paper: PMC11399760
Source: Rummagene, which extracts columns of genes from supplementary tables. Genes are given as human symbols even where the study used another organism, and not in the table's order.

Column: wellcomeopenres-8-20795.nxml-Table_1-Gene
Genes (58): DCAF12 RENBP CERS2 GYPB MFSD2B VPS13C SPTB ZHX3 THADA PPARG GIPR QTGAL EGF PIEZO1 GLP1R ERAP2 OR51V1 MADD TMPRSS6 SWAP70 TMC6 PRR14 DNAI4 RNF123 MLXIPL OR10X1 G6PD RREB1 ARAP1 GPSM1 SPTA1 SLC25A47 ELP1 ZNF641 AMPD3 RGS9BP SH2B3 SLC30A8 SV2C MAP3K15 RAPGEF3 HFE HK1 G6PC2 ANKH PCSK1 HNF1A PDE6C DVL2 GCKR COBLL1 SLC2A2 DPAGT1 ACP2 ANK1 OBSL1 STEAP2 ATP11A

Column: wellcomeopenres-8-20795.nxml-Table_1-Locus_name_of_previous_association
Genes (43): MLXIPL SLC2A2 PDE6C CERS2 ANKH COBLL1 SLC16A13 ELP1 HBB ARAP1 HNF1A PDCD5 FREM3 SLC25A47 MADD GPSM1 TMPRSS6 SPTA1 SENP1 SPTB ZHX3 ITGAD GIPR ATAD2B PPARG THADA EGF SLC30A8 G6PC2 C2CD2L HK1 USP4 ERAP2 ANK1 RREB1 PCSK1 GLP1R GCKR G6PD ATXN2 AMPD3 SWAP70 TMC6

Column: wellcomeopenres-8-20795.nxml-Table_2-Gene
Genes (6): G6PC1 VPS13C MAP3K15 SLC30A8 TF G6PC2
